Paper: PMC12748409
Source: Rummagene, which extracts columns of genes from supplementary tables. Genes are given as human symbols even where the study used another organism, and not in the table's order.

Column: 12672_2025_3994_MOESM9_ESM.xlsx-Table_S1-Supplementary_Table_1_Cellular_senescence-related_genes
Genes (276): NANOG HMGB1 MAP3K6 PTTG1 LATS1 HSPA5 WNT2 CDK4 CAVIN1 MYLK CDK2AP1 EZH2 IRF5 TPR SLC16A7 AKT1 KL SOCS1 SRSF1 BRCA1 KDM4A RBX1 MAGOHB CSNK2A1 MAP2K1 CIP2A SUPT5H ING1 MAGOH CBX7 CHEK1 MVK LIMK1 PBRM1 STAT5B SPIN1 SENP2 TFAP4 YAP1 GRK6 PROX1 BTG3 PCGF2 E2F1 RUNX1 PAK4 TERT CDK6 KCNJ12 NFE2L2 PATZ1 EHF GKN1 TMSB4X PDPK1 UBTD1 IGFBP6 ACLY CDKN2A SIK1 ITSN2 TERF2 PIM1 VENTX TGFB1I1 CEBPB PRPF19 TOP1 SMARCB1 NEK1 CDKN1B ITPKB TFDP1 MAPK14 MORC3 NEK6 SREBF1 PRKCD HDAC4 HEPACAM BAG3 SP1 CDKN2B MYC SFN RAD21 BMI1 FOXM1 LIMA1 SNAI1 EWSR1 MAPKAPK5 GATA4 CKB FXR1 ZNF148 CCN1 MECP2 TRPM8 SOX5 PRKCH GLB1 MARCHF5 YPEL3 DHX9 DPY30 CAV1 ID1 CPEB1 HK3 AURKA MAP4K1 TRIM28 GAPDH DUSP16 SERPINE1 CCND1 PML ITGB4 CDKN2AIP MAD2L1 OTX2 MDH1 VEGFA NOX4 SGK1 MAP2K6 SOD1 WRN STK40 SMURF2 NINJ1 NEK4 MXD4 PKM BLK NUAK1 NR2E1 RSL1D1 MAP3K7 MAP2K7 SRC RB1 LGALS3 SLC13A3 GNG11 ETS2 PIAS4 ETS1 BHLHE40 IFNG MATK DGCR8 SYK PDZD2 DEK MOB3A SIRT6 NTN4 NDRG1 POU5F1 PMVK BCL6 HDAC1 P3H1 BRD7 SPOP CTNNAL1 SORBS2 CDKN1A WWP1 PPM1D PLA2R1 WNT16 DLX2 MAST1 AR CSNK1A1 STK32C PSMB5 ERRFI1 FOXO3 IRF7 ATF7IP SMARCA4 MCL1 IL1A XAF1 MCRS1 ARPC1B BRAF TXNIP RAF1 EPHA3 ENDOG FASTK HRAS TBX2 RUVBL2 PIK3C2A MAPK12 AXL POT1 CBX8 ASF1A PNPT1 TP63 SIRT1 MAGEA2 HJURP MAP2K3 ADCK5 PRMT6 ID4 LEO1 SMG1 ASPH TACC3 SIN3B CENPA PDCD10 WT1 AAK1 BLVRA CDK18 TNFSF13 IGFBP1 SENP1 KDM5B ABI3 TXN MAP2K2 CXCL1 SENP7 AGT FBXO31 G6PD ATM ZFP36 PSMD14 IGFBP5 SOX2 PEBP1 ITPK1 PPM1B IRF3 FOS PIK3R5 ALOX15B PEX19 DHCR24 DDB2 AKR1B1 IGFBP3 MMP9 DUSP3 RBP2 HIVEP1 CDKN1C NOTCH3 CXCL8 SIX1 PDIK1L RPS6KA6 TP53 KSR2 NADK TLR3 HSPB2 ZMAT3 TYK2 USP1 CDK1 RNASEL TNFSF15 ING2

Column: 12672_2025_3994_MOESM9_ESM.xlsx-Table_S1-Unnamed_1
Genes (277): SIRT6 MOB3A BHLHE40 SLC13A3 PPM1D MYC ING1 CDKN2B BMI1 SP1 HRAS TRIM28 PIM1 WNT16 CDK6 POU5F1 ASPH CSNK1A1 SOD1 CDKN2AIP BLK PPM1B HJURP TBX2 HEPACAM ENDOG FOXO3 SGK1 PIAS4 CDK4 CDK2AP1 AAK1 SMARCB1 PDPK1 MCRS1 CBX8 SNAI1 HK3 SYK RAD21 HSPB2 GNG11 IGFBP1 PNPT1 TGFB1I1 KCNJ12 NEK4 SREBF1 LIMA1 GKN1 SUPT5H MDH1 MAPK12 NINJ1 PBRM1 IRF3 BRAF ACLY PIK3C2A RB1 RUNX1 SIX1 AR SIK1 PATZ1 CDK18 SMG1 FBXO31 PRMT6 MAPK14 SOX5 TP53 SENP2 SIN3B CHEK1 TP63 DUSP16 MAST1 CEBPB AKT1 PSMB5 BTG3 TMSB4X PMVK KDM5B CDKN1A NTN4 IRF5 ETS1 DLX2 DUSP3 P3H1 DPY30 FOS NEK6 SOX2 RSL1D1 MAP2K7 ITGB4 PSMD14 VEGFA AKR1B1 GRK6 NEK1 RPS6KA6 ITSN2 NOTCH3 MAP4K1 MAGOHB NDRG1 SPIN1 PCGF2 SOCS1 GAPDH WRN RAF1 KDM4A KL HDAC4 SFN MORC3 IRF7 PTTG1 NADK GLB1 HIVEP1 SENP1 FXR1 SENP7 G6PD WWP1 RBP2 PLA2R1 MCL1 RNASEL MAP2K2 ALOX15B ERRFI1 EWSR1 VENTX NR2E1 PRKCD CCND1 ATM PROX1 IGFBP6 SORBS2 MAP3K6 CSNK2A1 CTNNAL1 YPEL3 TRPM8 PDIK1L NANOG OTX2 MAPKAPK5 CENPA MAGEA2 TACC3 PML PKM WT1 TOP1 IL1A CIP2A GATA4 TERF2 HMGB1 SMURF2 PRPF19 TFDP1 MAP2K3 PDZD2 CCN1 TERT DHX9 PAK4 ING2 ID1 ETS2 ZMAT3 MAGOH ZNF148 EPHA3 EZH2 TXNIP TNFSF15 MMP9 KSR2 ZFP36 NOX4 CDKN2A SIRT1 ITPK1 SELENOH CBX7 ABI3 CAVIN1 BRCA1 CXCL8 SMARCA4 ATF7IP BLVRA CDK1 STAT5B HSPA5 TXN AGT LGALS3 CXCL1 MAD2L1 CPEB1 ASF1A PEBP1 PDCD10 HDAC1 DGCR8 MECP2 IGFBP5 IFNG STK40 RBX1 LATS1 USP1 CDKN1B POT1 SRC FOXM1 YAP1 PRKCH EHF SLC16A7 MARCHF5 MATK LIMK1 TPR MAP2K6 DDB2 NUAK1 UBTD1 FASTK TNFSF13 DEK CKB TFAP4 TLR3 IGFBP3 TYK2 MAP3K7 LEO1 MXD4 MVK ID4 ITPKB BAG3 DHCR24 BRD7 NFE2L2 BCL6 SPOP WNT2 XAF1 STK32C MYLK AURKA AXL SERPINE1 ADCK5 ARPC1B SRSF1 PEX19 RUVBL2 CAV1 E2F1 CDKN1C MAP2K1 PIK3R5

Column: 12672_2025_3994_MOESM9_ESM.xlsx-Table_S2-Unnamed_1; 12672_2025_3994_MOESM9_ESM.xlsx-Table_S5-Supplementary_Table_5_Univariate_Cox_analysis_of_cellular_senescence-related_genes_in_TCGA_Cohort
Genes (113): NEK6 PATZ1 GLB1 BMI1 P3H1 TXNIP RB1 PTTG1 TLR3 CPEB1 FBXO31 CEBPB CDK2AP1 G6PD CKB AURKA PCGF2 GRK6 SIX1 CBX7 MAP3K6 GAPDH CDK1 CCND1 YPEL3 ACLY RPS6KA6 SOX2 FOS ZFP36 HJURP DDB2 BRCA1 MVK MDH1 MATK CIP2A NUAK1 NDRG1 CXCL1 EHF CDK4 ETS2 POT1 ITPK1 WNT16 SERPINE1 CDK18 ITGB4 CCN1 ITSN2 TP63 MAP4K1 AKR1B1 PRMT6 FOXO3 DUSP3 MAGEA2 AKT1 ZMAT3 HSPA5 TACC3 UBTD1 MAD2L1 CENPA ALOX15B MAGOHB NTN4 CBX8 SLC13A3 POU5F1 DHCR24 TNFSF13 PSMB5 IGFBP6 SIN3B CHEK1 FOXM1 NOTCH3 CXCL8 MMP9 BCL6 AR CDKN2A NOX4 PDZD2 SENP7 ITPKB HRAS ARPC1B SIK1 ID4 E2F1 PIM1 SMG1 LIMK1 SFN KCNJ12 SOX5 MAPK12 RUVBL2 TBX2 FXR1 BLVRA ABI3 BHLHE40 MAP2K6 ERRFI1 PKM HK3 PLA2R1 ID1 ETS1
